Paper: PMC8261504 (part 147 of 183)
Source: Rummagene, which extracts columns of genes from supplementary tables. Genes are given as human symbols even where the study used another organism, and not in the table's order.

Column: ADVS-8-2101458-s006.xlsx-S_Table_8_1_TCGA-Unnamed_250
Caption: Supporting Table 8.1  Click here for additional data file
Genes (432): AARS1, ABCD3, ABCG1, ABRACL, ACOT13, ACOX3, ACTA1, ACTR2, ACVR2A, ADCY6, ADGRB3, AK1, ALCAM, ALX1, ANKHD1, ANKS6, AP3M1, ARMCX3, ARPC4, ASB8, ATP5PO, BCL2, BDKRB2, BHLHE40, BICD2, BPGM, BRAT1, BUB3, BUD23, BZW1, C4orf46, C7orf57, C8B, CA2, CA4, CA8, CAMSAP1, CANX, CAPN7, CASC3, CCDC25, CCL11, CCN2, CCN5, CCNDBP1, CD36, CD3G, CD44, CD59, CD84, CDC20, CDC25A, CDCA5, CDKN1C, CENPC, CEP192, CEP83, CETP, CFAP184, CFHR3, CFLAR, CHML, CHTF18, CHURC1, CIRBP, CLU, CNTD1, CNTNAP2, COL17A1, COL21A1, COL4A2, COL5A3, COL7A1, CRISPLD2, CSNK1A1L, CST3, CTDNEP1, CTNNAL1, CTSC, CXCL14, CYP17A1, CYP2C8, DACT1, DCUN1D5, DDR2, DDX1, DDX17, DDX21, DDX27, DDX39B, DDX43, DEK, DEPP1, DHRS3, DMP1, DNAH2, DNMT3A, DPM3, DPYSL3, DRC4, DTWD1, DUSP12, ECSCR, EDEM2, EFNB2, EHHADH, EIF4EBP1, EMC1, EMID1, ENPP1, EXOC5, EXOC7, EXOSC5, EXOSC9, EYA4, F2R, F2RL3, FAM13B, FANCA, FAXDC2, FGF14, FKBPL, FPR1, FXYD5, FYTTD1, FZD7, GAB1, GADD45A, GADD45G, GALNT1, GALNT2, GALT, GAPVD1, GATD3, GBP1, GGH, GHDC, GIP, GLO1, GLS, GMNN, GNA12, GOSR1, GP5, GPALPP1, GPX3, GREM1, GRINA, GRK4, GRM4, GXYLT2, H1-0, H4C8, HAP1, HCCS, HES4, HJURP, HLA-DPA1, HLX, HNRNPH1, HNRNPH2, HOXA5, HPGDS, HS3ST3B1, HSPA1B, HSPA5, ICA1, IDO2, IFI16, IFIT3, IFT25, IGFBP2, IGFBP3, IL1R1, IL20RA, IL20RB, IL32, ITFG1, ITGAV, ITPR2, IZUMO4, JAG1, JUP, KCNC1, KCNJ10, KCNN1, KDM4B, KIF20A, KTI12, LAMA2, LAMC2, LAMP1, LAMP3, LDLR, LIFR, LIN7A, LMTK2, LMX1A, LPIN1, LRRC49, MAB21L1, MAF, MAP7, MAP7D2, MAPK10, MCRS1, MEDAG, MEGF11, MEST, MET, MILR1, MKLN1, MLH3, MPP7, MRE11, MRPL39, MSRB1, MTCL1, MUC1, MYH7B, MYO1E, NAMPT, NASP, NBAS, NCAM1, NCBP2, NDRG1, NDRG2, NDUFB8, NEO1, NEU1, NID1, NLRC5, NMT2, NOS3, NPR3, NSDHL, NSL1, NSMAF, NUP153, NUP155, NUP214, NUPR1, NXN, OAS1, OLFM4, OMG, OR1L4, OR4F16, P2RX4, PAK3, PANX2, PAPOLG, PAX9, PAXBP1, PCLO, PDE4B, PDYN, PDZK1, PER1, PEX16, PGF, PGM3, PHAX, PHTF2, PIK3CD, PKM, PLAGL2, PLD1, PLK3, PLXNC1, PPDPF, PPM1A, PPP1R2, PRAF2, PRKCSH, PRKN, PRKX, PRMT2IP, PRPF19, PSG9, PSMD11, PSPN, PTEN, PTGES3, PTK2, PTPN12, PTPRF, QRSL1, RAB25, RAD21, RAD51AP1, RALBP1, REL, RET, RETSAT, RFESD, RFLNB, RGS11, RGS7, RIOK3, RNASEH2C, RNF121, RNF128, RNGTT, RPE, RPL10, RPL15, RPL27A, RPS6KA6, RRBP1, S100A8, S100G, S100P, SACK1E, SAP18, SBDS, SC5D, SCUBE1, SEH1L, SELENOP, SEMA3B, SERP1, SERPINF1, SERPING1, SFPQ, SFXN3, SGCB, SHMT1, SIKE1, SIPA1L2, SLC11A2, SLC20A1, SLC22A5, SLC25A14, SLC25A37, SLC29A3, SLC2A1, SLC31A2, SLC33A1, SLC45A4, SLC49A3, SLC6A15, SLC6A6, SLCO4A1, SLFN11, SMC1A, SMG7, SNRPA1, SNRPB, SNRPB2, SNUPN, SOAT1, SOS1, SPATA1, SRC, SRSF3, SRSF7, STAG3, STC2, STK17B, STK24, SWAP70, SYMPK, SYNE1, TAB3, TBC1D9, TCEA3, TCEAL4, TCERG1, TCIRG1, TGDS, THSD4, TIMP4, TM4SF1, TM9SF4, TMED5, TMEM14A, TMEM165, TMEM229B, TMEM38B, TMEM40, TMEM47, TMPRSS3, TMX4, TNFAIP2, TNFRSF10B, TNK2, TOPBP1, TOR3A, TOX, TPD52L2, TPPP3, TRIM59, TRIM62, TSHR, TUBB6, TXNL4A, UBE2J1, UBE2Z, UBR2, UGGT2, ULK1, URM1, UTP3, VAX2, VDAC3, VEGFA, VIPR1, VPS50, WASF3, WASL, WDR1, WDR20, WDR72, WWP1, YKT6, ZBED8, ZBTB2, ZBTB35, ZBTB7C, ZC3H13, ZCCHC14, ZCCHC24, ZFP36, ZFY, ZNF146, ZNF26, ZNF414, ZNF594, ZNF614, ZSWIM4

Column: ADVS-8-2101458-s006.xlsx-S_Table_8_1_TCGA-Unnamed_251
Caption: Supporting Table 8.1  Click here for additional data file
Genes (430): AAAS, AASDHPPT, AASS, ABAT, ABCB6, ABCC5, ABHD17C, ABHD8, ACADS, ACKR3, ACTL8, ADAM8, ADCYAP1, ADIPOR2, ADRM1, ADSS2, AFF1, AGR2, AGRN, AGXT, AIG1, AIM2, AKR1A1, ALDH2, ALG13, ALOX5, ANGPTL2, ANXA5, AP3B1, ARHGAP21, ARV1, ATF5, ATP13A3, ATP2A1, ATP5F1C, AURKA, BCAP29, BMPR2, BNIP3, BTBD2, BTG1, C11orf96, C2orf68, C5, C6orf163, CA3, CA7, CACNA1A, CALB2, CALD1, CBFA2T2, CCDC6, CCL16, CCND1, CD40, CEP43, CFLAR, CHGA, CHRNA6, CHRND, CLDN23, CLDN4, CLDN5, CLIC2, CLTB, COBL, COL11A1, COL13A1, COL18A1, COL1A1, COL5A3, COL8A1, COX17, CREB3L1, CRELD2, CSF1R, CSNK1G2, CST4, CTNND2, CTPS1, CTSA, CTSZ, DAB2, DAPK1, DCLK1, DDIT4L, DDR2, DDX10, DESI1, DGCR2, DHRS2, DHTKD1, DLK2, DLX1, DPY19L2, DPYSL5, DUSP5, DUT, E2F1, EBF1, EDNRA, EEF2K, EIF3A, EIF5, ELL2, ENAH, ENO1, ENOPH1, ENPEP, EPCAM, ERBB3, ERCC5, EREG, ESCO2, EXOSC5, EXOSC8, F11R, F13A1, FAM241B, FANCC, FBL, FBLN1, FIRRM, FPR2, FUT1, FYB1, FZD10, FZD2, G0S2, GABBR1, GADD45A, GAPVD1, GAS2L3, GCOM1, GEM, GGTA1, GHRL, GHSR, GLS, GMFB, GMPR2, GNB1, GOLGA3, GPM6B, GPR119, GRM1, GRN, GSDME, GSN, GSTA4, H2AX, H3-3B, HACD1, HAND2, HAUS3, HCFC1, HDGF, HEBP2, HINFP, HMGB2, HS3ST3B1, HSD11B1, HSD17B7, HSP90AB1, ID4, IDH1, IDH3A, IER3, IFT43, IKZF5, IL1R1, IL21, IL7, INSIG1, IRX6, ISG20, ITGA10, ITPKC, ITPRID2, JAM3, JUN, KANK1, KLF10, KLHDC2, KLHDC7B, KLHL7, KNSTRN, KPNA4, KRT5, LAMP2, LARP1, LDAH, LEPROTL1, LIN7C, LMO4, LPCAT1, LRATD2, LRRC10B, LRRC17, LRRC8D, LXN, LY6G5B, LZTFL1, MAFG, MAGOH, MAGT1, MAN2B1, MAP3K20, MAPKAPK3, MBOAT1, MCM4, MCRIP2, MED1, MEGF6, MEST, MEX3A, MGAT3, MIA, MICALL2, MKI67, MMP13, MROH1, MRPL18, MRPL42, MSMO1, MSX2, MYH11, MYH14, NAA15, NACC1, NBEA, NBR1, NCOA3, NDRG1, NDRG3, NDUFB2, NEK1, NF1, NIFK, NLK, NOG, NOTCH2, NOVA1, NPAS1, NPNT, NR2F6, NRN1, NT5DC3, NUDT2, NUP155, NUP43, NUP93, NUSAP1, OGT, OIP5, OR51Q1, OR7G2, PAM, PARP1, PCCA, PCDH7, PCNA, PDCD2L, PDCD6, PDE12, PGAP4, PGRMC1, PHAX, PHEX, PITPNM1, PLAT, PNKP, POLR1C, POLR1F, PPIP5K2, PPM1B, PPM1F, PPP1R13L, PPP1R16A, PPP4R1, PPT2, PRDM16, PRICKLE2, PRKAR2B, PRKCI, PRPSAP1, PRRX1, PSEN2, PSMB8, PSMD1, PSMD12, PSMD14, PSMF1, PSPC1, PTGER1, PTGER4, PTPRF, PWP1, QDPR, QKI, QSER1, RAD23B, RAN, RASGRP3, RBP4, RCN2, REEP3, REPS2, RHBDL2, RHOC, RIPOR3, RNASE3, RNF103, RNF144B, RNF152, RNF2, RPGRIP1, RPL18A, RPL28, RPL37A, RPS6KA4, RRN3, RSAD1, RUNX1, S100A6, S100A8, SAFB, SALL4, SAMD9, SAT1, SCN1B, SDC2, SEMA3B, SEMA3G, SEPHS1, SERPINB2, SERPINB5, SERPINF1, SERPINF2, SH3BP5, SH3GL2, SIX1, SKAP1, SLC12A4, SLC25A24, SLC25A51, SLC25A53, SLC29A2, SLC35C1, SLC39A3, SLC43A3, SLC68A1, SLC7A1, SLC9A1, SNCA, SNCAIP, SNTB2, SNX29, SP100, SPARC, SPHK1, SPON1, SRGAP2C, SRI, SRRM1, STAT4, STRADA, SUSD2, SUSD5, SYNJ2, TACC2, TADA3, TANK, TBC1D32, TGS1, THADA, THY1, TIMM23B, TJP3, TLL1, TM7SF2, TMEM106C, TMEM109, TMEM132A, TMEM144, TMEM186, TMEM200A, TMEM200C, TMEM243, TMSB15A, TNIP3, TNPO3, TNS1, TOMM20, TOR1AIP1, TOR3A, TPMT, TRAT1, TREML1, TRIB1, TRIM69, TSC22D3, TSN, TSPAN1, TULP4, TXNL4A, UBE2D1, UBE2L6, UHRF1, UROD, VCAN, VWA1, WDR72, WDR77, WDR82, XRN2, YWHAG, ZBED8, ZFAND5, ZFYVE21, ZMAT3, ZMPSTE24, ZNF177, ZNF251, ZNF28, ZNF367, ZNF438, ZNF45, ZNF451, ZNF557

Column: ADVS-8-2101458-s006.xlsx-S_Table_8_1_TCGA-Unnamed_252
Caption: Supporting Table 8.1  Click here for additional data file
Genes (432): ABHD8, ABLIM3, ABTB2, ACADVL, ACOT8, ACP5, ACTL6A, ACTN4, ADD3, AEN, ALAS1, ALDH1A3, ANKFN1, ANXA4, ANXA5, ANXA7, AOX1, AP1S2, APEX1, ARF1, ARFGAP2, ARHGAP19, ARIH1, ARMCX1, ASPM, ASTN1, ATCAY, ATP2A2, ATP5F1B, ATP5F1C, ATP9B, B4GALT6, BANP, BHLHA15, BHLHE40, BMAL2, BMP5, BRAP, BSPRY, BTBD2, BUB1, C10orf90, C19orf25, C1GALT1, C1orf115, C1orf198, CA3, CAB39, CACNA1B, CALCOCO2, CALD1, CALML4, CAMK2A, CASKIN2, CCDC22, CCL17, CCN5, CCNB1, CCNE1, CCPG1, CD68, CD79A, CD81, CD9, CDC20, CDC5L, CDH8, CDKL1, CDKN2AIP, CELF2, CENPN, CENPV, CEP43, CFC1, CFD, CHRNA2, CHRNA5, CKS1B, CLDN9, CLEC3B, CMBL, CMTM2, CMTM6, COL10A1, COL1A1, COL5A2, COL8A2, COMMD10, COMMD3, COMMD8, COX17, COX7C, CREB1, CRYBG2, CS, CSF2RA, CST5, CTH, CUL4A, CYP1A1, CYP1B1, DBI, DCBLD2, DENND1B, DGCR8, DHCR24, DLL3, DMKN, DNAJA1, DNAJC3, DOP1A, DUSP5, DUT, EBP, ECI2, EGR3, EHD3, ELOVL6, EPM2AIP1, ERCC1, ERF, ERGIC3, ERLIN2, ESYT3, EVA1C, FAM13A, FAM234B, FANCG, FARSB, FAXC, FGFRL1, FHL2, FLRT2, FOXN1, FPR3, FYN, G6PD, GALC, GBP1, GCHFR, GCSH, GFRA3, GK5, GLG1, GLRX, GNAI1, GNG12, GNG13, GNPAT, GSTM3, H2AC17, HBEGF, HEBP1, HELB, HIP1R, HMGCS1, HMGN5, HMOX1, HS2ST1, HSD17B2, HSF2BP, ID4, IDI1, IER5L, IFIT3, IGF1R, IGFBP3, IHH, IL10RB, IL33, IL33R, IMP4, INA, IRF2, IRF8, ISCA2, ISG15, ITGA6, JOSD1, KCTD12, KDM5D, KIF14, KIF20A, KLHDC3, KLK3, L1CAM, LAMA4, LAPTM4B, LARP1, LBH, LHFPL6, LILRB4, LINGO1, LOXL3, LRP10, LTB, LYZ, MAGT1, MAP3K14, MAPK3, MBNL2, MBOAT1, MBTPS1, ME3, MED10, MEGF8, MEGF9, MET, MFSD6, MICAL1, MLYCD, MRPL21, MRPL35, MRPL47, MSANTD2, MSC, MSH3, MSI2, MTHFD2, MVB12B, MYO9A, NACA, NAGPA, NAMPT, NAT2, NCK1, NDUFS7, NEDD4L, NHLH2, NLRP1, NPC2, NPEPPS, NPTX1, NPW, NR3C1, NR4A1, NRIP1, NRTN, NUP58, NUPR1, NUSAP1, OGA, OR4C3, OR51G1, OR7G3, OTUD5, P2RY2, PAFAH1B1, PAK6, PARVA, PASK, PAX8, PCCB, PCMT1, PDCD4, PDHA1, PDIA6, PDLIM7, PDPK1, PECAM1, PEX2, PFN2, PGK1, PHLDA1, PIGM, PIGP, PIK3R4, PITX1, PLA2G12A, PLCXD1, PLEKHA1, PLXNB1, PNN, POLA1, POLE, POLR3H, POP7, POU2F3, PPA1, PPIF, PPM1A, PPP1R14A, PPP2R5A, PPP4C, PPP4R2, PRAG1, PRDM1, PRKCSH, PRMT7, PROM1, PRPF6, PSKH1, PSMD11, PSMD13, PTGES, PTGES3, PTN, PTPN12, PTTG1, PVR, QSOX1, RAB11FIP1, RAB3B, RAB6B, RAB8A, RABGAP1, RARRES2, RB1, RB1CC1, RBM39, RBMS3, RBPMS2, RCSD1, RHBG, RHEB, RIMKLB, RNF13, RO60, RP2, RPL14, RPS16, RPS6, RSPH3, RSPO3, RUNX1, SAR1B, SCGB1D1, SCNN1B, SDCBP, SEC63, SECTM1, SERPINA6, SESN3, SET, SFI1, SH2D5, SKAP1, SKIC8, SLAMF7, SLC13A5, SLC22A15, SLC37A2, SLC39A14, SLC4A5, SLC75A1, SLC7A11, SLC7A6, SMAD9, SMC6, SMYD5, SNRNP200, SNX16, SOCS5, SP140, SPATA19, SPATA20, SPI1, SPINT2, SPIRE1, SRI, SSBP2, SSPN, STC1, STRADB, STX7, SULT1A1, TAB1, TAOK2, TBC1D9, TBL1XR1, TCF19, TCF7L2, TDRD7, TFAM, TLL2, TMED3, TMEM127, TMEM138, TMEM176B, TMEM222, TMEM51, TNFSF18, TNNC1, TOB1, TPCN1, TRAF3IP3, TRAPPC5, TRIB2, TRIL, TRIM25, TRIP11, TRIT1, TSC22D2, TSLIG3A, TTC39B, TUBA3D, TXNL1, TXNRD1, TYRO3, UAP1, UBE2B, UBE2D2, UBR5, UNC5A, UPB1, USP10, UTF1, VAV3, VCP, VDR, VPS18, VPS45, VPS8, VWA3B, WDR19, WIPF2, WNT11, WNT8B, XK, XRCC5, YIPF6, ZBTB38, ZCCHC14, ZCCHC7, ZFP36, ZMAT3, ZNF160, ZNF280D, ZNF33A, ZNF84, ZSWIM8, ZW10

Column: ADVS-8-2101458-s006.xlsx-S_Table_8_1_TCGA-Unnamed_253
Caption: Supporting Table 8.1  Click here for additional data file
Genes (437): AARSD1, ABCC6, ABCD1, ABHD2, ABL1, ACE, ACE2, ACLY, ACOX1, ACTR3, ADAM10, ADAM9, ADAMTSL1, ADARB1, ADORA2B, AGFG1, AIM2, AK2, AKAP1, AKAP7, ALG1, ALPG, ANAPC13, ANKRD26, APOOL, ARAP2, ARF4, ARHGAP11A, ARHGAP32, ARL6, ARMCX6, ARPC4, ASB3, ATP2A2, ATP2A3, ATR, AVPR2, BARD1, BBC3, BBOX1, BBS4, BCAS1, BCAS2, BCAT1, BECN1, BET1, BID, BLMH, BNIP5, BTG2, BUB1, BUB1B, C3, C6orf132, CAAP1, CACNB1, CAMK2B, CASP6, CBLB, CC2D1B, CCDC28A, CCL19, CCL4, CCNB1, CCND1, CCNE2, CCNG1, CCNT2, CCR2, CD52, CDC5L, CDCA7, CDK14, CDK2AP2, CHRDL1, CHSY1, CIAO1, CIRBP, CKS1B, CLSPN, COL15A1, COL1A1, COL9A1, COMP, CORO1C, COX6A2, CP, CPA3, CPED1, CPLX1, CRACDL, CRISP3, CRK, CRMP1, CSDC2, CSNK1A1, CST6, CTC1, CTDSPL, CTSL, CUBN, CXCL8, CYB5A, CYTL1, DCPS, DDX3Y, DGAT1, DLG2, DLX2, DMTF1, DNAI1, DNAJC9, DNASE1L1, DNM1L, DNMBP, DOK5, DPAGT1, DPM1, DRD5, DSN1, DTNB, DTX3L, EAF2, EBF1, EEF2, EGF, EGR2, EGR3, EIF2A, ELMO1, ENO2, EPB41L3, ERAP2, EVX1, EXPH5, F5, FAAP20, FAM20A, FANCD2, FASTKD1, FAT2, FBL, FBXL18, FBXO9, FCMR, FH, FIG4, FILIP1L, FKBP4, FN3KRP, GAREM1, GARIN5A, GFOD1, GHR, GIPR, GLB1L, GLRX, GMNN, GNG4, GNPNAT1, GPD2, GPR155, GPR161, GPT2, GRIK5, GRTP1, GSDME, GSE1, GTF2H4, GUSB, HACD2, HAPLN1, HBS1L, HELZ, HEPH, HERC4, HLA-DQA1, HMGA2, HOPX, HOXD1, HP1BP3, HPCA, HS6ST3, HSPA9, ICAM3, IDH3A, IFITM1, IGF1R, IGF2BP2, IKZF2, IL2, IL6ST, IMPDH1, INA, INSYN2A, INTS7, IPO13, ITGAE, ITGB1, KCNAB1, KCNK1, KCNMA1, KCP, KCTD10, KDELR2, KLF3, KLK8, KPNA1, KPNA2, KRT13, LAIR2, LAT2, LETMD1, LGR4, LHX1, LIMD2, LNPK, LPAR3, LRP2, LRRC8B, LSM4, MAGEF1, MALSU1, MAN1A1, MAP2K5, MAP3K20, MAP4K4, MBOAT1, ME3, MEA1, MED15, MED20, MEF2D, MEGF6, MEGF9, MEOX2, MIPEP, MLF1, MLLT3, MMP15, MMP2, MORF4L2, MPHOSPH6, MRPS31, MSH5, MSRB2, MTDH, MTHFD1, MTOR, MTX2, MYO10, MYO5A, MYOM2, N4BP1, NACA, NAMPT, NCAPG2, NDUFAF1, NECTIN2, NELL2, NEU4, NFKBIZ, NLRP4, NNAT, NOLC1, NOTCH1, NPPB, NR1H2, NR1H3, NR1I2, NR3C1, NSMF, NSUN6, NUB1, OPN3, OR2Z1, OR4S1, OR7A10, ORC1, P4HA2, PABIR1, PACSIN3, PALMD, PDCD6IP, PDLIM7, PDPN, PDXP, PENK, PHYHIPL, PI3, PIK3R2, PITPNC1, PLAC8, PLAC8L1, PLCL2, PLEKHA2, PMEPA1, PODXL, PPFIBP2, PRMT2, PSMB9, PSME1, PSME4, PUS1, PXMP2, PXMP4, R3HDM1, RAB17, RAB20, RAB24, RAB30, RABGAP1, RALGPS1, RAPGEFL1, RBL1, RBP4, RCN1, RCOR3, REPS2, RESP18, RGMA, RGS2, RHOBTB3, RHPN2, RNASEH2A, RNF115, RNF146, RNF183, RNF4, RORB, RPIA, RPS6KA4, RRM2, RRP1, RSPRY1, SAR1A, SATB1, SBNO2, SCCPDH, SDC2, SDC3, SDHA, SDK1, SEC14L2, SEC24C, SEMA5A, SERPINA3, SERPINE1, SERPING1, SFRP1, SH3TC1, SHC4, SHMT1, SIK3, SIM2, SIPA1L3, SLC16A7, SLC24A4, SLC25A22, SLC25A27, SLC27A2, SLC39A6, SLC4A10, SLC6A11, SLC71A1, SLCO4A1, SLK, SMARCA2, SMOX, SNAI1, SNAPC1, SNED1, SNRPA, SOX8, SPARCL1, SPC24, SPIC, SPOCD1, SQLE, SRGAP3, SSTR2, STAT6, STBD1, STRBP, SULF2, SYN2, TAOK3, TATDN1, TCF21, TCIRG1, TDRD3, TENM1, TFPI, TGFBR3, THOC3, THRA, THSD1, TIMM13, TIMP3, TIRAP, TK2, TMOD3, TMPO, TMPRSS15, TMX1, TNFAIP2, TNS4, TOM1L1, TP63, TPT1, TRAPPC3, TRIP6, TRRAP, TSC22D1, TST, TUBB4B, TUSC3, UBE2D3, UBE2H, UBE2L3, UPP1, VSNL1, WIPI1, WNT2B, XBP1, ZBED4, ZBTB41, ZC3H12A, ZDHHC24, ZFP36, ZNF160, ZNF33B, ZNF44, ZNF593, ZNF654, ZNF700, ZNF785

Column: ADVS-8-2101458-s006.xlsx-S_Table_8_1_TCGA-Unnamed_254
Caption: Supporting Table 8.1  Click here for additional data file
Genes (430): ABCB10, ABCC9, ABHD11, ACHE, ACTR3B, ACVR1, ADD3, ADGRG1, ADRB2, AGPAT4, AGR3, AGTR1, AGTR2, AKR7A3, ALDH1A2, ALDH3A2, ALDH6A1, ALOX5, ANAPC5, ANKS1A, ANP32E, APBA2, APOC1, AQP3, ARF4, ARGLU1, ARL1, ARTN, ATAD2, ATOSB, ATP1A2, AXIN2, AZGP1, BCAP31, BICD1, BID, BRICD5, BRIX1, BTBD2, C8G, CACNA2D4, CACNB2, CALCRL, CAMK1D, CAMK2D, CAPN5, CASP7, CASZ1, CCDC50, CCL20, CCL8, CD1E, CD27, CD320, CDC25A, CDK7, CDKN1C, CELA2B, CFB, CFH, CHAC1, CHL1, CHRNA4, CITED2, CKAP2, CLCN5, CLDN8, CLSTN2, CNKSR3, COL16A1, COL9A2, COX7B, CRIM1, CST7, CTSA, CTSC, CTSK, CYCS, CYP2C18, CYP2D6, DAPK3, DAZAP2, DCP2, DCTN3, DCTN4, DCUN1D2, DDB1, DDIAS, DEPP1, DGKZ, DHX33, DKK1, DKK2, DNAJB2, DNAJB6, DOCK3, DOP1B, DPF1, DPT, DPYSL4, DUOX1, DZIP3, E2F6, EBF3, ECT2, EDEM1, EDIL3, EFNB3, EHD2, EIF2B4, EIF3L, ELF4, EMC9, EMP3, ENTPD2, ENTPD7, EPB41L1, EPB41L4A, EPSTI1, ERCC1, ERO1A, EWSR1, F3, FAH, FCHSD2, FCN1, FGFR2, FMR1, FXYD5, FYN, FZD4, FZD8, G6PD, GABARAPL1, GADD45GIP1, GCSH, GIPR, GJB5, GLRA3, GON4L, GPD2, GPRASP3, GRAMD4, GSC, GSPT1, H2AC25, HABP2, HACL2, HAPSTR1, HDAC11, HELQ, HLA-A, HLA-DMA, HLA-DRB1, HMG20A, HMOX1, HOXA10, HOXB6, HSPA13, HSPH1, HTRA1, IFI6, IFIT2, IFT25, IFT52, IFT88, IGF1, IGF2BP1, IGFBP2, IGFBP7, IGFL4, IL15RA, IL20RA, IMMP2L, IPO5, IREB2, ISL2, ITGA6, JADE3, JAM2, JUNB, JUND, KANSL2, KAT6B, KCNA1, KCND2, KCNK15, KIF1B, KIT, KLF11, KLF2, KLF5, KMT2C, KPNA4, LASP1, LECT2, LETMD1, LMNB1, LONP1, LOXL1, LRATD1, LRG1, LXN, LYPD6, MAF, MAFF, MALL, MARCKS, MBOAT7, MDH1, MED31, MFGE8, MGA, MGAT5B, MIA, MINPP1, MIS18BP1, MMP2, MOCS3, MPG, MPP2, MPZL2, MRS2, MST1, MT1M, MTMR2, MTMR8, MYH11, MYH4, MYH9, N4BP2L1, NARF, NBEAL2, NCAPD3, NCOA6, NDUFA9, NDUFC2, NDUFS3, NEK2, NEK6, NIBAN1, NME4, NMT2, NOL6, NOLC1, NOTCH3, NPB, NRARP, NRAS, NSUN3, NTSR2, NUDT1, NUP133, NUP93, OAS1, OGDH, OLFML3, OR10K2, OR51I1, PABPC3, PABPC4, PALLD, PAPPA, PCCA, PCGF5, PCK2, PCM1, PDCD7, PF4, PFKP, PGLYRP2, PHLDB1, PIK3R3, PIP5K1C, PITX2, PKIA, PLAGL2, PLCG1, PLEC, PLEKHB2, PLOD3, PNPLA3, POGLUT3, POLA2, POLE3, POLK, POM121, POP4, POU2F1, PPARG, PPM1F, PPP2R2A, PRDM12, PRDM14, PRKAR1A, PRNP, PROC, PRR5L, PSCA, PSMD13, PSME2, PSME3, PTTG1IP, QKI, RAB40B, RACGAP1, RBM6, RCHY1, RER1, RESF1, RFC5, RFX5, RGS2, RHOD, RIMS3, RIN2, RNPEP, ROBO3, RPL10, RPL24, RPL31, RPL34, RRBP1, RRP8, RTP1, SAG, SEL1L3, SEMA3E, SERPINB5, SESN1, SGCE, SGMS2, SH3BP4, SLC15A1, SLC19A1, SLC20A1, SLC30A1, SLC31A1, SLC38A1, SLC39A4, SLC7A11, SLC9A1, SLCO3A1, SLCO5A1, SMAD1, SMARCE1, SMTN, SNRNP25, SORT1, SOS2, SP6, SPATS2L, SPC24, SPOPL, SRPX, SRSF10, ST3GAL6, STAMBP, STXBP6, SULT2A1, SYNE3, SYNJ2BP, SYNPO, SYT11, TAGLN2, TALDO1, TATDN2, TAX1BP3, TBC1D14, TCP11L2, TEK, TFDP1, TFPI2, TFRC, TG, TGFBI, THOC7, THSD4, TMBIM1, TMCC2, TMEM106B, TMEM234, TMTC1, TNFAIP8, TNFRSF1A, TNFRSF4, TNFRSF9, TNS1, TOP2A, TOR3A, TPD52L2, TPR, TPT1, TRIM28, TRMT1, TRPC7, TSPO, TUBB2B, TXN, UACA, UBAP2L, UBIAD1, UHRF1, UPP1, UVRAG, VAMP1, VEGFC, VMA12, VSIR, VTN, WASHC4, WBP11, WDR77, WFS1, WIPF1, WNT6, WNT7B, XBP1, YBX1, ZFAND1, ZGPAT, ZKSCAN1, ZNF117, ZNF154, ZNF488, ZNF524, ZNF608, ZSWIM8, ZSWIM9, ZWINT

Column: ADVS-8-2101458-s006.xlsx-S_Table_8_1_TCGA-Unnamed_255
Caption: Supporting Table 8.1  Click here for additional data file
Genes (418): ABHD13, ABHD5, ABI1, ABT1, ACAP1, ACBD3, ACTG1, ACVR1B, ADAM23, ADCK2, ADCY7, ADCY9, ADGRA2, ADH7, ADM, ADTRP, AK4, AKAP13, AKR1C3, AKR7A2, ALYREF, ANKLE2, ANKRD10, ANXA8L1, ANXA9, AOC3, AP5S1, AP5Z1, APEX2, ARHGAP30, ARHGEF3, ARL4A, ATF5, ATP2B2, ATP5MC3, ATP7A, AXL, BAAT, BARHL2, BCAR3, BDH2, BGN, BIN3, BMP2K, BMPR2, C2CD2, C4B, C5AR1, C6orf136, C7, C9orf40, CA14, CACNA2D2, CACNB3, CAMKK1, CAP2, CAPG, CARHSP1, CASC3, CCL21, CCL23, CCN2, CCND1, CCNE2, CCNL1, CD48, CDC42BPA, CDC42BPB, CDCA5, CDCA7, CDK2AP1, CDK4, CDK5R1, CDT1, CEP44, CERS6, CGNL1, CHCHD2, CHD6, CHST2, CLBA1, CNOT9, COL4A2, COL4A5, COL6A1, COL9A3, COMT, COX7B2, CP, CPEB4, CR1, CREB1, CREB3, CRIP2, CRKL, CRLF1, CST8, CTDSP2, CXCL2, CXCL8, CYP1B1, CYP4F22, CYTH2, DBI, DDIT4, DDOST, DDT, DENND4B, DHRS2, DIPK2A, DLK1, DMXL1, DNALI1, DNPH1, DOCK5, DOP1B, DSC2, DSG2, DST, DTX3L, DUSP19, DUSP5, DYNC1I1, E2F7, EFHD2, EIF5, ELAVL1, EPCAM, EPHA4, EPM2A, ESPL1, ESRP1, ETV1, EVI2B, EXOC5, EXOC6B, EXOSC4, F7, FADS2, FARSA, FCGR2B, FHDC1, FKBP2, FOXL2, FOXO1, FOXS1, FRMD5, FRMPD2, FRYL, FSHB, FUT4, GAA, GAB2, GABRE, GALNT4, GGH, GHDC, GHR, GK3, GLA, GLI3, GLRB, GLS, GPAT4, GRIN1, GRPEL1, GSDME, GUK1, H4C8, HAUS4, HCK, HIGD1A, HINT1, HLA-DRA, HNRNPA2B1, HNRNPU, HOXB6, HOXB7, HOXB9, HOXD8, HSPA4, HSPA6, HSPB2, HSPH1, IDS, IFI44L, IFITM2, IGSF8, INF2, INPP1, INPP5A, IQCE, IRX3, ISCA1, ITFG1, ITIH5, ITPR3, JAML, KCNJ4, KCNN4, KHDRBS1, KIAA0232, KIAA1217, KIF11, KIF15, KLF9, KLHL24, KPNA2, LARP6, LCOR, LGI3, LONP1, LPIN1, LPP, LRATD2, LRRC23, LRRC8B, LSG1, LSM14A, LTBP1, LYN, MAF, MAN2A1, MAOA, MAP3K5, MAP4, MAPK6, MARF1, MATR3, MAVS, MCC, MCOLN3, MDGA1, MET, MGAT3, MGST2, MIOS, MIPOL1, MKRN1, MORC3, MSMO1, MSRB3, MUC2, MXRA7, MYC, MYH9, MYLK, MYO10, NAB1, NAT10, NAT9, NCAPD2, NCAPG, NCF4, NDC80, NDUFAF4, NEK9, NFE2L3, NID2, NRGN, NT5E, NTRK2, NUP153, NUP210, NUP58, OMD, OPTN, OR10K1, OR51I2, OSBPL1A, PAK5, PAM, PCTP, PDCD1, PEX2, PGD, PHACTR4, PHTF2, PHYH, PIM1, PLCB2, PLEKHG1, PLK1, PLPP6, PNMA1, POP4, PPP3CC, PPRC1, PRKACA, PRKCI, PROS1, PRP4K, PRPF4, PSMC2, PSMD8, PSME2, PTK2, PTRH2, QDPR, QSOX1, RAB2A, RAB40C, RALA, RARRES2, RBM33, RBPJL, RCBTB2, REEP1, REST, RIDA, RIF1, RPAP2, RPL37A, RPS6KA5, RSPH14, RSU1, RTN4, S1PR5, SCAMP1, SCD, SCN1B, SDC4, SDHB, SEC13, SEC24D, SEH1L, SEMA6A, SERPINA5, SFSWAP, SH2B1, SH2D1A, SHISA2, SLC16A3, SLC19A2, SLC29A1, SLC3A2, SLC67A2, SLC6A19, SLC7A5, SMC1A, SMC6, SMCO4, SNU13, SOD1, SORL1, SPC25, SPG7, SPHK2, SPMAP2, SSBP3, SSR3, ST6GAL2, SYCN, SYNM, SYT12, SYTL2, TACSTD2, TBC1D13, TBC1D31, TBCB, TBXT, TENT4A, TFF3, TGM2, THBS1, THRAP3, TIMM17A, TIPRL, TK2, TMEFF1, TMEM123, TMEM14B, TMEM164, TMEM230, TMEM245, TMOD2, TNFAIP2, TP53BP1, TP53INP1, TRIM27, TRIM5, TSHB, TSPAN7, TSPAN8, TST, TTI1, TUBG1, TUT7, TWF1, UBE2N, UBE3C, UFD1, UNCX, UQCR10, URI1, USP5, UTS2B, VAMP7, VAPA, WDR48, WIPI1, WRN, WWC1, XPO6, YEATS4, YWHAE, ZC3H3, ZCCHC3, ZDHHC3, ZFP36L2, ZFX, ZHX3, ZMIZ1, ZNF37A, ZNF471, ZNF593, ZNF669, ZRANB1

Column: ADVS-8-2101458-s006.xlsx-S_Table_8_1_TCGA-Unnamed_256
Caption: Supporting Table 8.1  Click here for additional data file
Genes (423): AASS, ACADM, ACAN, ACAT1, ACOX1, ADCY9, ADD3, ADGRB2, ADH1C, AHNAK, AK1, AKNA, AKT3, ALDH1A2, ALDOA, AMD1, ANAPC5, ARHGAP1, ARID3A, ARID3B, ARIH2, ARPC4, ASMTL, ASNS, ATG13, ATP2B3, ATRX, AURKA, BACE1, BAMBI, BCAT1, BICC1, BICD2, BMPR1A, BNIP3, BRCA1, BRD3OS, BRD9, BTN2A1, BUB1, C19orf12, C1QA, C2CD3, C3orf18, C6orf62, C9, CAB39L, CACFD1, CACNB4, CASP1, CASP8AP2, CASQ1, CCDC121, CCDC43, CCL20, CCL22, CCNE1, CCNF, CCNG1, CCSER1, CD180, CD24, CD36, CD38, CD79A, CD82, CD93, CDC45, CDK16, CDK17, CENPW, CES1, CHST2, CIMAP1B, CIP2A, CISH, CLEC10A, CLEC1B, CLEC2B, CNIH3, COG1, COL1A1, COL25A1, COL27A1, COL2A1, COL4A5, COL5A2, COL6A2, COPS7B, COX20, COXFA4, CRADD, CSF2RA, CSRP1, CST9, CTBP2, CTNNAL1, CTSA, CXCL12, CYRIA, DCAF1, DCAF8, DCLK1, DDR2, DENND4C, DENND6A, DHRS2, DHX16, DIAPH1, DLG4, DLG5, DMAC2L, DNAJB6, DNASE1L2, DNMT3L, DUSP3, EIF1AX, EIF3F, EIF5A2, ELOVL1, EMC3, EMID1, EMILIN1, ENDOD1, ENO3, ENPEP, EPB41L4A, EPB41L5, ERRFI1, ESM1, ETV4, EXT1, F10, F9, FAM234B, FARSB, FBP1, FCHSD2, FDFT1, FEV, FH, FHDC1, FHL1, FILIP1, FOSL1, FSAF1, FSHR, FUBP1, FUOM, FYN, FYTTD1, GARIN1A, GBP5, GEMIN6, GFI1, GLA, GLUD2, GNB5, GNPDA1, GPCPD1, GRHL1, GRIN2A, GRK5, GUCY1A1, H1-4, H2BC14, H2BC21, H2BC5, HDAC5, HEY2, HIGD1A, HLA-E, HM13, HMGA1, HMGA2, HMGCL, HOOK3, HSPA12A, HTR7, IFI30, IFIT3, IFNB1, IPMK, IRX5, ITGAX, ITPK1, KAT7, KCNJ11, KCNJ2, KCNN1, KDSR, KERA, KIF4A, KIF5B, KIT, KLHL9, KRT6B, KRT7, LAMC1, LAMTOR5, LDHB, LHX5, LIMK2, LKAAEAR1, LSR, MAFB, MAGEC1, MAK16, MAN1C1, MAOB, MAP9, MAPK7, MARK4, MBD3, MCM5, MCTP1, MET, MFAP2, MFAP3, MICALL2, MLPH, MMRN1, MNDA, MPRIP, MRPL30, MRPL36, MSTN, MTSS1, MX1, MYH3, MYL4, MYO10, MYO1A, N4BP1, NAMPT, NBEA, NCAPG2, NCAPH2, NCKAP5, NCOA2, NCOA4, NDUFA6, NDUFV3, NEBL, NENF, NFATC2, NGEF, NHERF2, NMT1, NPAS2, NPPA, NR2F1, NRIP1, NUSAP1, OR52D1, OR6Y1, ORC1, ORC5, ORM1, P2RX4, PALMD, PARN, PBK, PCBP2, PCDHB10, PCM1, PCNP, PDLIM1, PGAM1, PHF3, PHIP, PHLDA1, PIM1, PKN2, PKP1, PLAC9, PLK1, PLP2, PLPP7, PLXNB3, PLXND1, PMCH, PNLIP, PNN, PNPLA2, POLR2D, POM121, POR, PPARGC1B, PPP2R1A, PRG3, PRKACB, PRKCB, PRSS3, PSMC2, PSMC5, PSPH, PTGFR, PTH1R, PTK2, PTPN11, PTPRJ, PUDP, PVR, R3HDM4, RAB1A, RAB28, RAB3GAP2, RAB4B, RALGDS, RAMP1, RBBP4, RBM47, RDH11, RECQL4, RFC3, RGSL1, RIOX2, RIPK4, RND3, RNF138, RPL32, RRM1, RRM2, RRP15, RSAD1, RSPO1, RUFY2, SACS, SCAMP1, SEC11A, SEMA5A, SERPINA10, SHROOM3, SIRPB1, SKA2, SKAP2, SLC12A6, SLC14A1, SLC18B1, SLC25A4, SLC25A6, SLC2A3, SLC36A1, SLC5A6, SLC5A8, SLC7A1, SLC9A1, SLC9A9, SLCO4A1, SMAD2, SMAGP, SMARCA5, SMC5, SMDT1, SMPD4, SMYD5, SNAP25, SNRPD3, SORL1, SPAG5, SPDEF, SPIRE1, SPP2, SPRED3, SPRR1A, ST13, STAG2, STX17, STYXL1, SYNC, SYT6, TACC1, TAFA2, TAGLN2, TAGLN3, TAOK1, TAPT1, TCEAL8, TCN2, TCTN2, TET3, TFG, TIMM8B, TIMP1, TIMP3, TK1, TKFC, TMEM165, TMEM177, TMEM87A, TMOD3, TNFAIP2, TNFRSF21, TNS3, TOR1B, TPD52L1, TPI1, TPM2, TRIM29, TSG101, TTLL4, TUBA4A, TUBB2A, TXNIP, UCN, UNC13C, UPF3A, UQCC3, USP19, USP48, WIPI1, WNK3, WT1, ZFAND6, ZFP36, ZFP36L1, ZNF107, ZNF160, ZNF254, ZNF43, ZNF593, ZNF706

Column: ADVS-8-2101458-s006.xlsx-S_Table_8_1_TCGA-Unnamed_257
Caption: Supporting Table 8.1  Click here for additional data file
Genes (420): ABAT, ABCA1, ABCF2, ACAA1, ACADM, ACSL1, ACVR2B, ADAD1, ADAMTS10, AIF1L, AK2, AKR7A2, ALDH1L1, ALDH4A1, ALPK2, AMPH, ANAPC7, ANK3, ANKRD36B, APOBEC1, APOL1, ARHGAP45, ARHGEF39, ARL1, ARPC2, ASAH2, ASPN, ATF4, ATG9A, ATL3, ATP6AP2, ATP6V1G1, ATXN3, AURKB, B4GALT6, BAG1, BCAP29, BICC1, BLOC1S6, BMI1, BRCC3, BST2, BUB1B, CA13, CABP1, CACHD1, CACNA2D3, CAPN3, CASP4, CAST, CASZ1, CBX1, CCL25, CCR7, CD151, CD5L, CDC27, CDCA2, CDH2, CDK2AP1, CDK9, CEACAM4, CENPK, CEP68, CFAP161, CFAP184, CHL1, CHRNA4, CHRNA7, CKMT1B, CLEC4A, CLK3, CNOT7, CNTNAP2, COMMD4, COPS8, COQ10B, CORO1B, CPT2, CSE1L, CST9L, CTDSP2, CUL1, CXCL9, CYB561, CYB5A, CYB5B, CYBA, CYC1, CYTH3, DALRD3, DAPK1, DCAF7, DCC, DCLRE1B, DCTD, DDX25, DHCR7, DLC1, DNAJB12, DNAJC10, DNM2, DTL, E2F7, ECSIT, EGR4, EHMT1, EIF3B, ELAVL1, ELL, ENO1, EPDR1, ERBB3, EWSR1, EXO1, FABP5, FAM162A, FAM32A, FBXO9, FCGR2B, FGF19, FGF5, FGFR4, FH, FLT1, FOXO4, GABBR2, GALE, GALR1, GAREM1, GAST, GGTA1, GJA1, GJC1, GLDC, GLO1, GLUD1, GMPR, GPATCH4, GPD1L, GPSM2, GSPT1, GTF2H3, GTPBP2, GUK1, H2AZ1, H3-3B, H3C7, HBA1, HERPUD1, HHAT, HK2, HMGA1, HMGCR, HMGXB4, HMX2, HNRNPDL, HOXA5, HS3ST4, HSPA5, HSPA8, IFIH1, IGFBP6, IGSF21, IL6R, IP6K3, IQGAP1, IRS1, IRX5, ITGAV, JUND, KAT2A, KBTBD7, KCNAB1, KCND3, KCNK3, KEAP1, KIF3A, KLHL7, KMT5B, KPNA2, KRT19, KRT78, KRTAP2-4, L1CAM, LILRB4, LLGL2, LMO1, LMO7, LRP12, LRRC49, LRRFIP1, MAGEB2, MAGED2, MAGOH, MAMDC2, MAMLD1, MAN1A1, MAP1A, MAP4K3, MAPK7, MAPRE1, MBNL1, MCAM, MDC1, METRNL, MGST3, MIB1, MLF2, MMP14, MMP9, MPHOSPH8, MPHOSPH9, MRPL11, MRPL48, MRPS10, MRPS33, MRPS34, MTRES1, MTURN, MUC13, MYC, MYO16, MYO19, NAA10, NAA15, NCAM1, NCKAP1L, NCOA2, NCOA3, NCR2, NDUFS7, NDUFV1, NEDD1, NEUROG1, NFKBIA, NGF, NHLH1, NINJ1, NPAS2, NPL, NPM3, NRIP1, NT5DC1, NUP214, NXNL2, OLR1, OR10C1, OR52H1, OR6K3, OSGIN2, PA2G4, PABPN1, PALM, PAPOLA, PAPSS2, PARK7, PARP12, PARP8, PARPBP, PCMT1, PCNP, PCOLCE2, PDCD4, PDIA4, PGF, PHLDA1, PIK3R1, PITPNC1, PLCXD2, PLEKHG6, PML, PMPCB, PNOC, PNPO, PNRC1, POGZ, POLD4, POLE3, POLR2L, PPL, PPM1E, PPP1R3B, PPP2R1B, PPP4R3B, PRKACG, PRR16, PRTN3, PSG9, PSMC6, PSORS1C2, PTBP3, PTPRB, PTPRC, RACGAP1, RAD1, RASD1, RCN1, RECQL, RELL1, RETSAT, RFC4, RHOB, RIF1, RIMKLB, RIOK3, RNF125, RNF128, RNF14, RPL4, RPS26, RRAD, RRS1, RSPO2, SAR1B, SCAMP2, SCGB1C1, SCNN1B, SCRN1, SF3A3, SHC3, SHISA6, SHROOM3, SIRAL1, SIRT6, SKAP1, SLC11A2, SLC15A1, SLC16A1, SLC1A4, SLC20A1, SLC22A23, SLC25A27, SLC25A37, SLC35E1, SLC3A2, SLC4A10, SLC7A6, SLC9A9, SLC9B1, SLIT2, SMYD5, SNAP47, SNRNP27, SNRPD1, SNRPD3, SOX13, SPATA18, SPATA6, SPOCK2, SPRED2, SREBF1, SRGAP1, SRGN, SRRT, SRSF11, SRXN1, SSPN, STAM, STBD1, TAF7, TBCA, TBL1X, TBXT, TELO2, TFAP2B, TGM2, TKT, TMED9, TMEM100, TNFSF15, TNFSF4, TNS3, TOLLIP, TOR1AIP2, TOR1B, TP53, TPT1, TRIM25, TRIM37, TRRAP, TSLP, TTR, TUBA1A, TUBG1, TWIST2, TXNDC11, TXNIP, UBE2A, UBE2W, UGT1A5, UPF2, VAMP8, VAPB, VGF, VXN, WDHD1, WDR6, WNT5A, WSB1, ZBTB1, ZC3H12B, ZFYVE26, ZFYVE9, ZHX2, ZIC2, ZMYM1, ZMYND11, ZNF101, ZNF138, ZNF195, ZNF45, ZNF467, ZNF580, ZNF608, ZNF638, ZNF750, ZNF823, ZNF875, ZWILCH

Column: ADVS-8-2101458-s006.xlsx-S_Table_8_1_TCGA-Unnamed_258
Caption: Supporting Table 8.1  Click here for additional data file
Genes (416): AADAC, AASS, AATF, ABCC6, ABR, ACKR1, ACOX2, ACTL6A, ACTR5, ADAM19, ADCY6, ADD3, AKAP10, AKR1C2, ALDH1A3, ALDH5A1, ALG12, AMT, ANAPC5, ANGPTL4, ANKRD2, ANLN, ANXA4, AP1G2, APP, AQP5, AREG, ASB2, ASPM, ATF3, ATIC, ATP1B1, ATP2B2, ATP8B1, AURKB, B4GALNT1, BAMBI, BARD1, BBS2, BCAN, BCAS1, BCL2, BGN, BMP6, BMPR1B, BTF3L4, BTG1, C1D, C2orf76, CACNA1S, CAPG, CARS1, CBR3, CCDC88A, CCNYL1, CCT6A, CD248, CD3G, CDC34, CDC42, CDK1, CENPH, CEP135, CEP350, CFAP97, CFD, CGNL1, CHD1, CHI3L1, CHML, CHORDC1, CHPF2, CHPT1, CLIC3, CLYBL, CNOT8, CNPY3, CNTN2, COG5, COPS8, COPS9, CORO1A, COXFA4L2, CPSF2, CSK, CSNK2A2, CSTA, CTSB, CTSV, CUL7, CXCL12, CXCL6, DAB2, DAZAP2, DBH, DCLK1, DCSTAMP, DDX1, DENND2A, DHRS7B, DLC1, DNAJC1, DNAJC15, DRG1, DYRK2, E2F8, EDNRA, EEF1D, EHF, EPB41L1, EPB41L2, EPB41L5, ERP44, ETFBKMT, EXOSC8, EZR, F11, F7, FABP5, FAM149B1, FAM174B, FBXL18, FGF9, FLT1, FMNL3, FN3K, FNBP1, FUBP1, FUT4, FXYD5, FYN, GATAD1, GBP2, GCNT2, GLA, GLOD4, GPNMB, GPRC5A, GRIN2B, GRP, GTF2A2, H2AC6, H2BC9, HDAC1, HDAC11, HDAC6, HERC4, HERC6, HEXA, HGSNAT, HIVEP2, HLF, HMGN1, HOMER3, HOOK2, HOXB13, HPCAL1, HS3ST3B1, HSD17B6, HSPB8, HSPG2, HYDIN, IER2, IFI30, IFIT3, IFITM2, IFT80, IGF2, IKZF1, IL1B, IL1RAP, IL21R, INHBB, INTS11, IQGAP2, IRF9, IRX5, ITGA2, ITGA7, IVL, JUN, KCTD7, KDELR2, KIF14, KIF20B, KIF26A, KIF5C, LAMC2, LAPTM4B, LDB2, LECT2, LIG1, LIMK2, LMF2, LRP1, LRP2, LRP8, LRRK1, LSM4, LUC7L2, LYZ, MAFG, MAP1B, MAP2K1, MAPKAPK2, MAPKAPK3, MARS2, MAT2A, MATCAP2, MATN2, MCM3, MCM8, MECOM, METAP2, METTL4, MFN1, MIEF1, MIF4GD, MINPP1, MKX, MLPH, MMACHC, MMP1, MNT, MPDZ, MRGPRF, MSH2, MT1X, MTA1, MTCH1, MUC3A, MUSTN1, MYB, MYO19, MYO1F, MYOM2, NDRG3, NDUFA2, NEMP1, NEU1, NFRKB, NGF, NIPBL, NLRP6, NODAL, NPB, NPTX2, NR5A2, NRTN, NTN1, NUDC, NUP107, ODC1, OLFM4, OLIG3, OPHN1, OR1C1, OR2L8, OR5V1, OSGIN1, P2RX1, P2RY13, P4HA2, PANX1, PCDH8, PDE6C, PDLIM1, PDSS1, PELO, PEX14, PGPEP1, PHF21A, PHYH, PI4KA, PICALM, PIN4, PIP4K2A, PKIB, PLAAT3, PLCB3, PLEKHA1, PLEKHH2, PLOD2, PLXDC2, PLXNA3, PNISR, POLR1E, POP1, POU3F1, PPM1K, PPP1R15A, PRDX1, PRKAR1A, PRPF40A, QTRT2, RAC1, RAD1, RAE1, RAET1E, RARB, RBBP8, RBMS2, RCC1, RHPN2, RIMS3, RINT1, RIPOR1, RIPOR2, RNASE6, RNF138, RNF220, RPL11, RPL12, RPL13A, RPRD1A, RPS13, RPSA, RSBN1, RXYLT1, S100A11, SAMD4A, SAP30L, SCD, SCD5, SCG2, SCN11A, SCNN1A, SCRN3, SDC1, SEC14L3, SELENOS, SEMA6A, SENP1, SHCBP1, SIKE1, SKIC3, SLA, SLBP, SLC18A3, SLC25A24, SLC25A28, SLC25A36, SLC7A1, SLC7A11, SLC7A7, SMAD5, SMARCA2, SNRNP35, SNRPB, SOCS7, SPACA1, SPINT1, SPOCK1, SPON2, SRPK2, SRRT, SSU72, STX12, SULT1E1, SYTL5, TAL1, TANC1, TBL2, TBX6, TCAF1, TDRD6, TGFBRAP1, THBS2, TIMP4, TJP2, TMEM143, TMEM59L, TMEM82, TMPO, TNFRSF1B, TPM1, TPX2, TRIB1, TSPAN33, TSPY1, TTC33, TXN, UBA6, UBE2G1, UBTD2, UBXN4, UGGT1, UGT2B28, ULK2, USP15, USP2, USP7, VASH2, VBP1, VDAC1, VEGFA, WDHD1, WIF1, WNT5B, YAP1, YME1L1, YWHAH, YY1, ZBTB43, ZBTB46, ZDHHC2, ZFHX4, ZFX, ZIC3, ZMYM4, ZNF221, ZNF225, ZNF652, ZNF682, ZNF740, ZPBP
